Paper: PMC13078366
Gene lists read by software from the paper's tables and supplementary files (Rummagene). Names were converted to human gene symbols, whatever the organism studied; row order is not kept.

Column: v1.xml-Table_2-Symbol
Genes (40): NCF4 ITGA6 CLDN20 VAV2 IKBKB CTTN CREBBP SPN MAPK13 TRADD MAP3K12 JAM2 ITPR1 VCAM1 PRKCZ DNM1 MMP8 RBP5 RAPGEF3 AMBP PIK3CD PTK2B CXCL12 BMP8B PAK2 IL6ST AHSG PRKACB NFKB2 C1S SMAD6 SERPING1 RBP7 ACTG2 PRKAG2 TXK ITIH4 PLCB4 SOCS4 CTNNB1
